Paper: PMC11213058 (part 1 of 3)
Source: Rummagene, which extracts columns of genes from supplementary tables. Genes are given as human symbols even where the study used another organism, and not in the table's order.

Column: media-1.xlsx-Legend-Unnamed_0
Genes (12): CADM1, CD82, CRYBG1, DENND2B, IL24, KLF6, MMP11, RECK, SDCBP, ST13, ST14, ST7

Column: media-1.xlsx-ST1_Nearest-to-hit_genes-ensemblID
Genes (1081): ABCA7, ABCG8, ABHD2, ABI2, ABI3, ACE, ACSL6, ACSS2, ACTR5, ADAD1, ADAM10, ADAM15, ADAM22, ADAMTS1, ADAMTS3, ADAMTS7, ADAMTSL4, ADCY2, ADCY5, ADCY7, ADD3, ADGRV1, ADH1A, ADH1B, ADH7, ADO, AEBP2, AFF1, AFM, AGER, AGPAT4, AIDA, AIF1, AKAP11, AKAP6, ALB, ALDH2, ALG10, ALG10B, ALPK3, AMDHD1, AMIGO3, AMT, ANGPTL3, ANGPTL4, ANK3, ANKRD44, AP4B1, APH1B, APOA4, APOA5, APOB, APOC1, APOC2, APOE, APOM, APP, ARAP2, ARFGEF2, ARG1, ARHGAP15, ARHGAP26, ARHGAP42, ARHGEF2, ARHGEF26, ARIH2, ARL3, ARNT, ARSG, AS3MT, ASB16, ASCC2, ASH1L, ATF6B, ATF7IP, ATG13, ATG16L1, ATP1B1, ATP2B1, ATP5MC1, ATP6V1G2, ATP8B4, ATXN2, AUTS2, B3GAT1, B4GALNT2, B4GALT3, BACH2, BANK1, BCAM, BCAR1, BCAS1, BCAS3, BCL11A, BCL11B, BCL3, BCL7C, BHLHE22, BIN1, BLTP1, BLTP3A, BMAL1, BMP1, BMPR2, BNIPL, BRINP2, BSN, BSPH1, BTBD16, BTBD8, BTN2A1, BTN3A1, BTN3A2, BTNL2, BUD13, C11orf58, C1S, C1orf141, C3orf62, C4A, C4BPA, C4orf51, C5, C6orf15, CA8, CACNA1B, CACNA1D, CACNA1I, CACNA1S, CACNA2D2, CACNB2, CADM2, CALCA, CALCB, CALN1, CAMKK2, CAMKV, CARD9, CARF, CARMIL1, CARS1, CASS4, CATSPER2, CAVIN1, CBR4, CCDC121, CCDC122, CCDC38, CCDC62, CCDC68, CCDC93, CCDC97, CCHCR1, CCL1, CCL7, CCM2, CCNL1, CCNY, CCRL2, CD248, CD2AP, CD6, CDC123, CDC37, CDC42SE2, CDH13, CDHR4, CDKAL1, CDKN2A, CDKN2B, CDSN, CEACAM16, CEACAM19, CELSR2, CELSR3, CENPM, CENPW, CEP43, CETP, CFAP126, CFAP161, CFB, CFDP1, CFTR, CGN, CHRNA3, CHRNA5, CHRNB4, CIITA, CILP2, CLASRP, CLCN3, CLNK, CLPTM1, CLSPN, CLU, CNN2, CNNM2, CNNM3, CNTN4, COBLL1, COG6, COL4A1, COL4A2, COPB1, CORO6, COX18, CPEB4, CPLX4, CPNE8, CPS1, CR1, CR1L, CR2, CRB1, CRCT1, CREB3L1, CREM, CRHR1, CRNN, CRX, CSMD1, CTAGE1, CTDP1, CTIF, CTNND1, CTSF, CTSH, CUL2, CUL3, CUL4A, CUL9, CUX2, CXCL12, CXCR2, CXXC5, CYLD, CYP17A1, CYP20A1, CYP21A2, CYP24A1, CYP2R1, CYP7A1, CYP7B1, CYRIA, DAB2IP, DAP, DCC, DCK, DCP1B, DCST1, DDR1, DEMA1, DENND1B, DENND4B, DGKB, DGKI, DGKZ, DHCR7, DHODH, DHX36, DLD, DLX1, DMAC2, DMRTA1, DNAH11, DNAH8, DNAJA3, DNAJC19, DNLZ, DNMT3A, DOC2A, DOCK7, DOK6, DPYD, DRD2, DRG2, DSC3, DSG1, DUSP26, DYM, DYNC2H1, EBF2, ECHDC3, EDNRA, EED, EFCAB13, EGFL8, EHBP1, EHMT2, EIF2B2, EIF4B, ELL, EMB, EMSY, EMX1, ENOX1, ENTR1, EPHA1, EPHX2, ERAP2, ERCC1, ERCC4, ERICH1, ERRFI1, ESAM, ESYT3, EYA4, F5, FABP2, FADS1, FADS2, FAM177B, FAM178B, FANCA, FANCI, FANCL, FAR1, FBN2, FCER1G, FCGR2A, FCHO1, FER, FERMT2, FES, FGD5, FGD6, FGF5, FHL3, FIGN, FKBP2, FLG, FLG2, FLT1, FMC1, FN1, FNDC3B, FOXC1, FOXO3, FOXO6, FRMD5, FTO, FURIN, FUT2, FXR1, GABBR1, GALNT2, GALNT4, GATA4, GBE1, GC, GCK, GCKR, GGCX, GGT7, GIP, GLYCTK, GMEB2, GNA12, GNAI2, GNGT2, GNL1, GOLGA6L4, GOLPH3L, GON4L, GPM6A, GPR18, GPR21, GPR22, GPR35, GPR65, GPSM1, GPSM3, GPX3, GPX4, GPX5, GRAMD1B, GRB14, GRB7, GRIA1, GRID1, GRIN2A, GRM3, GRSF1, GSDMA, GSDME, GUCY1A1, H1-3, H2BC11, H2BC13, H2BC5, H3C12, H4C8, HAL, HAPSTR1, HARBI1, HCN1, HDAC9, HDGFL1, HECTD4, HELZ2, HERPUD1, HHEX, HHIPL1, HHIPL2, HIVEP1, HLA-A, HLA-B, HLA-C, HLA-DMA, HLA-DOA, HLA-DOB, HLA-DQA1, HLA-DQA2, HLA-DQB1, HLA-DQB2, HLA-DRA, HLA-DRB1, HLA-F, HLA-G, HMG20A, HMGA2, HMGCR, HNF1A, HORMAD2, HPR, HRNR, HS3ST5, HSD17B11, HSD17B13, HSPA1B, HSPA9, HTRA1, ICA1L, ICOSLG, IER3, IFIH1, IFNG, IGF2, IGF2BP1, IGF2BP2, IGF2R, IGSF23, IGSF9B, IKZF1, IKZF3, IL10, IL12B, IL12RB2, IL19, IL1R1, IL1R2, IL20, IL21, IL23R, IL26, IL27, IL2RA, IL33R, IL5, IL6R, ILRUN, IMMP2L, IMPDH2, INAVA, INPP5B, INPP5D, INPP5E, INS, INSC, INSL4, INSYN2B, IP6K1, IP6K2, IPMK, IREB2, IRF1, IRF3, IRF4, IRF8, IRGM, IRS1, ITGA1, ITIH3, ITIH4, ITLN1, JAK2, JARID2, JAZF1, JCAD, JUN, KANK2, KCNB1, KCNE2, KCNG2, KCNJ13, KCNK5, KCNQ1, KCNS1, KCNV1, KDM3B, KDM4A, KIF11, KIF20B, KIF21B, KIF3A, KIRREL2, KIRREL3, KITLG, KLF10, KLF6, KLHL29, KLHL8, KLK10, KLK11, KSR1, LAMB2, LCE1D, LCE3E, LCE5A, LDLR, LHFPL3, LILRB5, LIPA, LIPC, LIPG, LMAN2L, LOX, LOXL4, LPA, LPL, LRP1, LRRC32, LRRC3C, LRRIQ3, LRRK2, LSP1, LTB, LUZP2, LY6G6C, LYSMD4, MACC1, MAD1L1, MAD2L1, MAF, MAFB, MAGI2, MAIP1, MAN2A1, MAP1S, MAP3K4, MAP3K8, MAP7D1, MAP9, MAPK10, MAPK3, MAPKAPK2, MAPKAPK5, MARCHF2, MAS1L, MATN1, MAU2, MC4R, MCL1, MED23, MEF2C, MEPCE, METTL15, MIA2, MIA3, MICA, MICB, MIEN1, MIER1, MILR1, MLXIP, MME, MMP13, MMP16, MMS22L, MOB1B, MOG, MOGAT2, MORF4L1, MORN1, MPHOSPH9, MRAS, MROH2A, MRPS33, MRPS6, MS4A2, MS4A3, MS4A4A, MS4A4E, MS4A6A, MS4A6E, MSANTD2, MSI2, MSL2, MSRA, MST1, MTAP, MTARC1, MTMR11, MTNR1B, MTPAP, MTRFR, MUC1, MUC19, MUC22, MUCL3, MYBPC3, MYBPHL, MYH11, MYL2, MYO15A, MYO1F, N4BP2L2, NAA11, NAA25, NADSYN1, NAT2, NCK1, NCOA1, NCR3, NDFIP1, NDFIP2, NDUFS3, NECTIN2, NEGR1, NEK1, NEK4, NFIA, NFKBIL1, NISCH, NKD1, NKX2-3, NMB, NME7, NMUR2, NOA1, NOD2, NOS3, NOTCH1, NOTCH4, NPAS2, NPFFR2, NPIPB8, NR4A2, NRBP2, NRIP1, NSD3, NSF, NT5C2, NUF2, NXPE1, OAZ3, OLIG3, OPCML, OR11A1, OR2B2, OR2J2, OR2W1, OR5V1, ORMDL3, OSBPL2, OSBPL7, OSER1, OSM, OTOL1, OTUD3, P4HA2, PADI1, PADI3, PARK7, PCCB, PCDHAC2, PCNX3, PCSK7, PCSK9, PDE3A, PDE3B, PDE4A, PDE4B, PDE5A, PDGFD, PDLIM4, PEX10, PHACTR1, PHB1, PICALM, PID1, PIP5K1A, PITPNM2, PITX1, PLA2G3, PLAU, PLCG2, PLCH2, PLCL1, PLCL2, PLEC, PLEKHA7, PLEKHG1, PLEKHO1, PLG, PLPP3, PLXNA4, PMPCA, PNN, POLG, POLR1H, POM121L2, POU2F3, POU3F2, POU5F1, PPFIA2, PPP1CC, PPP1R13B, PPP1R16B, PPP1R26, PPP1R37, PPP2R3A, PPP5C, PPT2, PRDM1, PRDM16, PREX1, PRKAR2A, PRKCE, PRKD1, PRKD3, PRM1, PROCR, PRR12, PRR20A, PRRC2A, PRRT1, PRSS16, PRSS36, PRUNE1, PRXL2A, PSMA1, PSMC3, PSMG1, PSMG2, PSRC1, PTBP2, PTGER4, PTK2B, PTK7, PTMS, PTN, PTPN11, PTPN2, PTPN22, PTPRC, PTPRF, PUS10, PUSL1, PVR, PVRIG, QTRT1, RAB23, RAB2A, RABGAP1, RAC1, RAD9B, RAI1, RAPH1, RAVER1, RBM5, RBM6, RBPJ, RBX1, RC3H1, REDIC1, REL, RELA, RELB, RER1, RERE, REST, RETREG3, REV3L, REXO1, RFT1, RFTN2, RGL3, RGS12, RGS6, RIMS1, RNASET2, RNF145, RNF181, RNF186, RNF39, ROBO1, RORC, RPL3, RPL6, RPS6KA4, RRAS2, RRBP1, RUNDC3B, S100A10, S100A11, S1PR5, SAG, SALL1, SANBR, SARS1, SATB1, SATB2, SAXO6, SBF1, SBF2, SBNO1, SBNO2, SCAND3, SCARA3, SCARB1, SCIMP, SCN2A, SCUBE1, SDCCAG8, SDR42E1, SEC16A, SEC23A, SELENBP1, SEMA3F, SEMA5A, SERBP1, SERPINA1, SERPINB7, SERPINH1, SETD1A, SETDB1, SF3B1, SFXN2, SGF29, SH2B1, SH2B3, SH2D6, SHANK2, SHANK3, SHARPIN, SHROOM3, SIK3, SIN3A, SIX5, SKI, SKIC2, SLC12A5, SLC12A9, SLC17A3, SLC17A4, SLC22A1, SLC22A2, SLC22A3, SLC22A4, SLC24A4, SLC26A3, SLC2A12, SLC2A13, SLC30A8, SLC32A1, SLC34A1, SLC35G2, SLC39A11, SLC39A8, SLC44A4, SLC45A1, SLC4A4, SLC60A2, SLC68A1, SLC9A4, SLCO1B1, SLK, SMARCA4, SMCP, SMG6, SMIM15, SMUG1, SMURF1, SNAP91, SNORC, SNRPD2, SNRPF, SNX17, SNX19, SNX20, SNX27, SNX31, SORL1, SOX2, SOX6, SP110, SP140L, SPARCL1, SPATA31H1, SPATC1, SPATS2L, SPC24, SPHKAP, SPMIP7, SPPL3, SPRED2, SPRR2B, SPRR2D, SRPK2, SRR, STAB1, STAG1, STAT3, STAT5B, STH, STK4, STMN3, STN1, STRBP, STX1B, SULT2A1, SURF4, SURF6, SUSD2, SWAP70, SYMPK, SYNGAP1, SYT10, TAF1A, TAGLN, TAOK2, TAP2, TAS2R60, TBC1D5, TBL1XR1, TBX20, TCF19, TCF20, TCF21, TCF4, TCF7L2, TCHHL1, TCTA, TDRD15, TEAD1, TENT5A, TET2, TEX2, TFDP2, TGFB1, TH, THADA, THAP8, THEM5, THEMIS, THSD7A, TIMM29, TLCD5, TM6SF2, TMBIM1, TMEM41B, TMEM59L, TMEM89, TMEM91, TMTC1, TNFAIP3, TNFRSF21, TNFRSF6B, TNFSF15, TNFSF8, TNKS, TNP2, TNS1, TNXB, TOMM40, TP53INP1, TP53INP2, TPRX2, TRAF3IP2, TRAIP, TRANK1, TRAPPC6A, TREM2, TREML2, TREML4, TRIB1, TRIM22, TRIM26, TRIM27, TRIM31, TRIM39-RPP21, TRIM40, TRPC4, TRPS1, TSBP1, TSKU, TSNARE1, TSPAN14, TTC32, TUBB, TUBD1, TWIST1, TXNL1, TYK2, UBA7, UBD, UBE2L3, UBTF, UFL1, UGT1A7, UGT2A3, UGT2B10, UGT2B11, UGT2B15, UGT2B4, UGT2B7, UQCC5, USP12, USP25, USP3, USP34, USP39, UTS2, UVRAG, VAMP5, VAMP8, VEGFA, VPS11, VPS13C, VPS29, VRK2, WBP1L, WBP2NL, WFDC12, WIPI1, WNT3, WSCD2, WT1, XPO1, YWHAE, ZBTB40, ZBTB46, ZC3H7A, ZC3HC1, ZCWPW1, ZEB2, ZFHX3, ZFP3, ZFP36L2, ZFP57, ZFYVE21, ZHX3, ZKSCAN4, ZKSCAN8, ZMIZ1, ZNF101, ZNF165, ZNF180, ZNF184, ZNF225, ZNF230, ZNF296, ZNF322, ZNF335, ZNF365, ZNF391, ZNF592, ZNF652, ZNF680, ZNF804A, ZNF831, ZNF835, ZPBP2, ZPR1, ZSCAN12, ZSCAN23, ZSCAN31, ZSCAN9, ZSWIM6

Column: media-1.xlsx-ST1_Nearest-to-hit_genes-gene_symbol
Genes (1088): ABCA7, ABCG8, ABHD2, ABI2, ABI3, ACE, ACSL6, ACSS2, ACTR5, ADAD1, ADAM10, ADAM15, ADAM22, ADAMTS1, ADAMTS3, ADAMTS7, ADAMTSL4, ADCY2, ADCY5, ADCY7, ADD3, ADGRV1, ADH1A, ADH1B, ADH7, ADO, AEBP2, AFF1, AFM, AGER, AGPAT4, AIDA, AIF1, AKAP11, AKAP6, ALB, ALDH2, ALG10, ALG10B, ALPK3, AMDHD1, AMIGO3, AMT, ANGPTL3, ANGPTL4, ANK3, ANKRD44, AP4B1, APH1B, APOA4, APOA5, APOB, APOC1, APOC2, APOE, APOM, APP, ARAP2, ARFGEF2, ARG1, ARHGAP15, ARHGAP26, ARHGAP42, ARHGEF2, ARHGEF26, ARIH2, ARL3, ARNT, ARSG, AS3MT, ASB16, ASCC2, ASH1L, ATF6B, ATF7IP, ATG13, ATG16L1, ATP1B1, ATP2B1, ATP5MC1, ATP6V1G2, ATP8B4, ATXN2, AUTS2, B3GAT1, B4GALNT2, B4GALT3, BACH2, BANK1, BCAM, BCAR1, BCAS1, BCAS3, BCL11A, BCL11B, BCL3, BCL7C, BHLHE22, BIN1, BLTP1, BLTP3A, BMAL1, BMP1, BMPR2, BNIPL, BRINP2, BSN, BSPH1, BTBD16, BTBD8, BTN2A1, BTN3A1, BTN3A2, BTNL2, BUD13, C11orf58, C1S, C1orf141, C3orf62, C4A, C4BPA, C4orf51, C5, C6orf15, CA8, CACNA1B, CACNA1D, CACNA1I, CACNA1S, CACNA2D2, CACNB2, CADM2, CALCA, CALCB, CALN1, CAMKK2, CAMKV, CARD9, CARF, CARMIL1, CARS1, CASP12, CASS4, CATSPER2, CAVIN1, CBR4, CCDC121, CCDC122, CCDC38, CCDC62, CCDC68, CCDC93, CCDC97, CCHCR1, CCL1, CCL7, CCM2, CCNL1, CCNY, CCRL2, CD248, CD2AP, CD6, CDC123, CDC37, CDC42SE2, CDH13, CDHR4, CDKAL1, CDKN2A, CDKN2B, CDSN, CEACAM16, CEACAM19, CELSR2, CELSR3, CENPM, CENPW, CEP43, CETP, CFAP126, CFAP161, CFB, CFDP1, CFTR, CGN, CHRNA3, CHRNA5, CHRNB4, CIITA, CILP2, CLASRP, CLCN3, CLNK, CLPTM1, CLSPN, CLU, CNN2, CNNM2, CNNM3, CNTN4, COBLL1, COG6, COL4A1, COL4A2, COPB1, CORO6, COX18, CPEB4, CPLX4, CPNE8, CPS1, CR1, CR1L, CR2, CRB1, CRCT1, CREB3L1, CREM, CRHR1, CRNN, CRX, CSMD1, CTAGE1, CTDP1, CTIF, CTNND1, CTSF, CTSH, CUL2, CUL3, CUL4A, CUL9, CUX2, CXCL12, CXCR2, CXXC5, CYLD, CYP17A1, CYP20A1, CYP21A2, CYP24A1, CYP2R1, CYP7A1, CYP7B1, CYRIA, DAB2IP, DAP, DCC, DCK, DCP1B, DCST1, DDR1, DEMA1, DENND1B, DENND4B, DGKB, DGKI, DGKZ, DHCR7, DHODH, DHX36, DLD, DLX1, DMAC2, DMRTA1, DNAH11, DNAH8, DNAJA3, DNAJC19, DNLZ, DNMT3A, DOC2A, DOCK7, DOK6, DPYD, DRD2, DRG2, DSC3, DSG1, DUSP26, DYM, DYNC2H1, EBF2, ECHDC3, EDNRA, EED, EFCAB13, EGFL8, EHBP1, EHMT2, EIF2B2, EIF4B, ELL, EMB, EMSY, EMX1, ENOX1, ENTR1, EPHA1, EPHX2, ERAP2, ERCC1, ERCC4, ERICH1, ERRFI1, ESAM, ESYT3, EXOC3L2, EYA4, F5, FABP2, FADS1, FADS2, FAM177B, FAM178B, FANCA, FANCI, FANCL, FAR1, FBN2, FCER1G, FCGR2A, FCHO1, FER, FERMT2, FES, FGD5, FGD6, FGF5, FHL3, FIGN, FKBP2, FLG, FLG2, FLT1, FN1, FNDC3B, FOXC1, FOXO3, FOXO6, FRMD5, FTO, FURIN, FUT2, FXR1, GABBR1, GALNT2, GALNT4, GATA4, GBE1, GC, GCK, GCKR, GGCX, GGT7, GIP, GLYCTK, GMEB2, GNA12, GNAI2, GNGT2, GNL1, GOLGA6L4, GOLPH3L, GON4L, GPM6A, GPR18, GPR21, GPR22, GPR35, GPR65, GPSM1, GPSM3, GPX3, GPX4, GPX5, GRAMD1B, GRB14, GRB7, GRIA1, GRID1, GRIN2A, GRM3, GRSF1, GSDMA, GSDME, GUCY1A1, H1-3, H2AC12, H2AC15, H2BC11, H2BC13, H2BC5, H3C12, H4C8, HAL, HAPSTR1, HARBI1, HCN1, HDAC9, HDGFL1, HECTD4, HELZ2, HERPUD1, HHEX, HHIPL1, HHIPL2, HIVEP1, HLA-A, HLA-B, HLA-C, HLA-DMA, HLA-DOA, HLA-DOB, HLA-DQA1, HLA-DQA2, HLA-DQB1, HLA-DQB2, HLA-DRA, HLA-DRB1, HLA-F, HLA-G, HMG20A, HMGA2, HMGCR, HNF1A, HORMAD2, HPR, HRNR, HS3ST5, HSD17B11, HSD17B13, HSPA1B, HSPA9, HTRA1, ICA1L, ICOSLG, IER3, IFIH1, IFNG, IGF2, IGF2BP1, IGF2BP2, IGF2R, IGSF23, IGSF9B, IKZF1, IKZF3, IL10, IL12B, IL12RB2, IL19, IL1R1, IL1R2, IL20, IL21, IL23R, IL26, IL27, IL2RA, IL33R, IL5, IL6R, ILRUN, IMMP2L, IMPDH2, INAVA, INPP5B, INPP5D, INPP5E, INS, INSC, INSL4, INSYN2B, IP6K1, IP6K2, IPMK, IREB2, IRF1, IRF3, IRF4, IRF8, IRGM, IRS1, ITGA1, ITIH3, ITIH4, ITLN1, JAK2, JARID2, JAZF1, JCAD, JUN, KANK2, KCNB1, KCNE2, KCNG2, KCNJ13, KCNK5, KCNQ1, KCNS1, KCNV1, KDM3B, KDM4A, KIF11, KIF20B, KIF21B, KIF3A, KIRREL2, KIRREL3, KITLG, KLF10, KLF6, KLHL29, KLHL8, KLK10, KLK11, KLK9, KSR1, LAMB2, LCE1D, LCE3E, LCE5A, LDLR, LHFPL3, LILRB5, LIPA, LIPC, LIPG, LMAN2L, LOX, LOXL4, LPA, LPL, LRP1, LRRC32, LRRC3C, LRRIQ3, LRRK2, LSP1, LTB, LUZP2, LY6G6C, LYSMD4, MACC1, MAD1L1, MAD2L1, MAF, MAFB, MAGI2, MAN2A1, MAP1S, MAP3K4, MAP3K8, MAP7D1, MAP9, MAPK10, MAPK3, MAPKAPK2, MAPKAPK5, MARCHF2, MAS1L, MATN1, MAU2, MC4R, MCL1, MED23, MEF2C, MEPCE, METTL15, MIA2, MIA3, MICA, MICB, MIEN1, MIER1, MILR1, MLXIP, MME, MMP13, MMP16, MMS22L, MOB1B, MOG, MOGAT2, MORF4L1, MORN1, MPHOSPH9, MRAS, MROH2A, MRPS33, MRPS6, MS4A2, MS4A3, MS4A4A, MS4A4E, MS4A6A, MS4A6E, MSANTD2, MSI2, MSL2, MSRA, MST1, MTAP, MTARC1, MTMR11, MTNR1B, MTPAP, MTRFR, MUC1, MUC19, MUC22, MUCL3, MYBPC3, MYBPHL, MYH11, MYL2, MYO15A, MYO1F, N4BP2L2, NAA11, NAA25, NADSYN1, NAT2, NCK1, NCOA1, NCR3, NDFIP1, NDFIP2, NDUFS3, NEBL, NECTIN2, NEGR1, NEK1, NEK4, NFIA, NFKBIL1, NISCH, NKD1, NKX2-3, NMB, NME7, NMUR2, NOA1, NOD2, NOS3, NOTCH1, NOTCH4, NPAS2, NPFFR2, NPIPB8, NR4A2, NRBP2, NRIP1, NSD3, NSF, NT5C2, NUF2, NXPE1, OAZ3, OLIG3, OPCML, OR11A1, OR12D2, OR2B2, OR2J2, OR2W1, OR5V1, ORMDL3, OSBPL2, OSBPL7, OSER1, OSM, OTOL1, OTUD3, P4HA2, PADI1, PADI3, PARK7, PCCB, PCDHAC2, PCNX3, PCSK7, PCSK9, PDE3A, PDE3B, PDE4A, PDE4B, PDE5A, PDGFD, PDLIM4, PEX10, PHACTR1, PHB1, PICALM, PID1, PIP5K1A, PITPNM2, PITX1, PLA2G3, PLAU, PLCG2, PLCH2, PLCL1, PLCL2, PLEC, PLEKHA7, PLEKHG1, PLEKHO1, PLG, PLPP3, PLXNA4, PMPCA, PNN, POLG, POLR1H, POM121L2, POU2F3, POU3F2, POU5F1, PPFIA2, PPP1CC, PPP1R13B, PPP1R16B, PPP1R26, PPP1R37, PPP2R3A, PPP5C, PPT2, PRDM1, PRDM16, PREX1, PRKAR2A, PRKCE, PRKD1, PRKD3, PRM1, PROCR, PRR12, PRR20A, PRRC2A, PRRT1, PRSS16, PRSS36, PRUNE1, PRXL2A, PSMA1, PSMC3, PSMG1, PSMG2, PSRC1, PTBP2, PTGER4, PTK2B, PTK7, PTMS, PTN, PTPN11, PTPN2, PTPN22, PTPRC, PTPRF, PUS10, PUSL1, PVR, PVRIG, QTRT1, RAB23, RAB2A, RABGAP1, RAC1, RAD9B, RAI1, RAPH1, RAVER1, RBM5, RBM6, RBPJ, RBX1, RC3H1, REDIC1, REL, RELA, RELB, RER1, RERE, REST, RETREG3, REV3L, REXO1, RFLNA, RFT1, RFTN2, RGL3, RGS12, RGS6, RIMS1, RNASET2, RNF145, RNF181, RNF186, RNF39, ROBO1, RORC, RPL3, RPL6, RPS6KA4, RRAS2, RRBP1, RUNDC3B, S100A10, S100A11, S1PR5, SAG, SALL1, SANBR, SATB1, SATB2, SAXO6, SBF1, SBF2, SBNO1, SBNO2, SCAND3, SCARA3, SCARB1, SCIMP, SCN2A, SCUBE1, SDCCAG8, SDR42E1, SEC16A, SEC23A, SELENBP1, SEMA3F, SEMA5A, SERBP1, SERPINA1, SERPINB7, SERPINH1, SETD1A, SETDB1, SF3B1, SFXN2, SGF29, SH2B1, SH2B3, SH2D6, SHANK2, SHANK3, SHARPIN, SHROOM3, SIK3, SIN3A, SIX5, SKI, SKIC2, SLC12A5, SLC12A9, SLC17A3, SLC17A4, SLC22A1, SLC22A2, SLC22A3, SLC22A4, SLC24A4, SLC26A3, SLC2A12, SLC2A13, SLC30A8, SLC32A1, SLC34A1, SLC35G2, SLC39A11, SLC39A8, SLC44A4, SLC45A1, SLC4A4, SLC60A2, SLC68A1, SLC9A4, SLCO1B1, SLK, SMARCA4, SMCP, SMG6, SMIM15, SMUG1, SMURF1, SNAP91, SNORC, SNRPD2, SNRPF, SNX17, SNX19, SNX20, SNX27, SNX31, SORL1, SOX2, SOX6, SP110, SP140L, SPARCL1, SPATA31H1, SPATC1, SPATS2L, SPC24, SPHKAP, SPMIP7, SPPL3, SPRED2, SPRR2B, SPRR2D, SRPK2, SRR, STAB1, STAG1, STAT3, STAT5B, STH, STK4, STMN3, STN1, STRBP, STX1B, SULT2A1, SURF4, SURF6, SUSD2, SWAP70, SYMPK, SYNGAP1, SYT10, TAF1A, TAGLN, TAOK2, TAP2, TAS2R60, TBC1D5, TBC1D7, TBL1XR1, TBX20, TCF19, TCF20, TCF21, TCF4, TCF7L2, TCHHL1, TCTA, TDRD15, TEAD1, TENT5A, TET2, TEX2, TFDP2, TGFB1, TH, THADA, THAP8, THEM5, THEMIS, THSD7A, TIMM29, TLCD5, TM6SF2, TMBIM1, TMEM41B, TMEM59L, TMEM89, TMEM91, TMTC1, TNFAIP3, TNFRSF21, TNFRSF6B, TNFSF15, TNFSF8, TNKS, TNP2, TNS1, TNXB, TOMM40, TP53INP1, TP53INP2, TPRX2, TRAF3IP2, TRAIP, TRANK1, TRAPPC6A, TREM2, TREML2, TREML4, TRIB1, TRIM22, TRIM26, TRIM27, TRIM31, TRIM39-RPP21, TRIM40, TRPC4, TRPS1, TSBP1, TSKU, TSNARE1, TSPAN14, TTC32, TUBB, TUBD1, TWIST1, TXNL1, TYK2, UBA7, UBD, UBE2L3, UBTF, UFL1, UGT1A5, UGT1A7, UGT2A3, UGT2B10, UGT2B11, UGT2B15, UGT2B4, UGT2B7, UQCC5, USP12, USP25, USP3, USP34, USP39, UTS2, UVRAG, VAMP5, VAMP8, VEGFA, VPS11, VPS13C, VPS29, VRK2, WBP1L, WBP2NL, WFDC12, WIPI1, WNT3, WSCD2, WT1, XPO1, YWHAE, ZBTB40, ZBTB46, ZC3H7A, ZC3HC1, ZCWPW1, ZEB2, ZFHX3, ZFP3, ZFP36L2, ZFP57, ZFYVE21, ZHX3, ZKSCAN4, ZKSCAN8, ZMIZ1, ZNF101, ZNF165, ZNF180, ZNF184, ZNF225, ZNF230, ZNF296, ZNF322, ZNF335, ZNF365, ZNF391, ZNF592, ZNF652, ZNF680, ZNF804A, ZNF831, ZNF835, ZPBP2, ZPR1, ZSCAN12, ZSCAN23, ZSCAN31, ZSCAN9, ZSWIM6

Column: media-1.xlsx-ST2_Finemapped_genes-ensemblID
Genes (872): AAK1, ABCA1, ABCA7, ABCG8, ABHD2, ABHD5, ABI3, ACE, ACER2, ACSL1, ACTR1B, ACVR2A, ACVRL1, ADAM10, ADAM15, ADAM17, ADAMTS1, ADAMTS4, ADAMTS7, ADAMTS9, ADCY5, ADGRV1, ADH1A, ADH1B, ADH4, ADH6, ADISSP, ADO, AFAP1L2, AFM, AFP, AGRN, AKT3, ALB, ALPK2, AMDHD1, AMIGO3, AMT, ANGPTL3, ANGPTL4, ANK1, ANK3, ANKH, ANKRD55, ANO10, ANXA9, AOC1, AP4B1, APEH, APH1B, APOA1, APOA5, APOB, APOBR, APOC3, APOE, APP, AQP12B, ARFGAP3, ARG1, ARHGAP15, ARHGAP21, ARHGAP28, ARHGAP39, ARHGAP42, ARHGEF12, ARHGEF26, ARID1A, ARIH2, ARL15, ARTN, ARVCF, ASCC2, ASPHD1, ATG13, ATG16L1, ATP1B3, ATP2A1, ATP2A2, ATP2B1, ATRIP, ATXN2, ATXN2L, B3GNT2, B4GALT2, B9D2, BACH2, BANK1, BCAR1, BCAS3, BCKDK, BCL11A, BCL11B, BCL2L12, BCL2L15, BCL9L, BIN1, BLNK, BLTP3A, BMAL1, BMP1, BNIP3L, BSN, C12orf43, C1S, C1orf141, C1orf210, C1orf53, C3orf18, C3orf62, C5, C8orf82, CABIN1, CACNA1C, CACNA2D2, CALN1, CAMK1D, CAMKV, CARD9, CASS4, CAVIN1, CCDC30, CCDC51, CCDC71, CCL2, CCL7, CCM2, CCND2, CCNY, CCR6, CD2AP, CD33, CD40, CD5, CD6, CDC37, CDH13, CDH8, CDHR4, CDK8, CDKAL1, CEL, CELF1, CELSR2, CELSR3, CENPW, CEP43, CERS2, CETP, CFAP126, CFTR, CHST15, CIMIP7, CISD1, CISD2, CISH, CLCN3, CLEC16A, CLN3, CLNK, CLU, CMIP, CNN2, CNNM2, CNPY2, CNTN4, CNTNAP2, COL19A1, COL4A1, COL7A1, COMMD5, COX7C, CPEB4, CPS1, CR1, CRB1, CRCT1, CREB3L4, CREM, CRHR1, CRNN, CRYAB, CSMD1, CSTF1, CTAGE1, CTSB, CTSH, CUL2, CUL9, CXCL12, CXCR4, CXCR5, CYB561, CYLD, CYP17A1, CYP2R1, CYP7B1, DAB2IP, DAG1, DAGLB, DARS2, DCC, DCLK3, DCLRE1B, DDHD2, DENND1B, DGAT2, DGKB, DHCR7, DLD, DLGAP2, DMXL1, DNAH10, DNAJA3, DNLZ, DOC2A, DOCK3, DOCK5, DOCK8, DOCK9, DPM3, DPYD, DRD2, DSG1, DYNLRB2, ECHDC3, EDNRA, EED, EFNA1, EIF2B2, ELOVL1, EMB, EMSY, EMX1, ENOX1, ENPP3, ENTR1, EPDR1, EPHA1, EPN2, ERAP2, ERBB4, ERRFI1, ESR1, EYS, F10, FADS1, FAF1, FAM114A2, FAM171A2, FAM216A, FASLG, FBN2, FBXW12, FCGR2A, FCGR2B, FCGR3A, FCGR3B, FDFT1, FDPS, FDX1, FER, FERMT2, FES, FGD5, FGD6, FGF1, FHL3, FHL5, FIGN, FLG, FLG2, FLT1, FN1, FNDC3B, FOXC1, FOXD1, FOXF1, FOXP1, FOXP2, FTO, FURIN, FUT2, FYN, GABBR2, GALC, GALNT17, GALNT2, GASK1A, GATA4, GATA6, GATAD2A, GATD3, GC, GCK, GCKR, GEM, GGCX, GIGYF2, GIPR, GLIS3, GLP2R, GLYCTK, GMPPB, GNAI2, GNAT1, GNPDA2, GOT1, GPM6A, GPR12, GPR139, GPR141, GPR35, GPR65, GPSM1, GPX1, GRAMD1B, GRIN2A, GRM1, GRN, GSDMB, GUCY1A1, HAL, HAVCR2, HBS1L, HDAC9, HDGFL1, HEMK1, HES5, HESX1, HGH1, HHAT, HHIPL1, HLA-DQA1, HLA-DRB1, HMG20A, HMGA2, HMGCR, HNF1A, HNF4A, HORMAD2, HOXA1, HS3ST5, HSD17B11, HSD17B12, HTRA1, HYAL1, HYAL2, HYAL3, HYI, ICA1, ICOSLG, IDUA, IFIH1, IFNG, IFRD2, IGF2BP2, IHO1, IKZF1, IKZF3, IL10, IL18R1, IL19, IL1RAPL1, IL23R, IL27, IL2RA, IL33R, IL34, IL36R, IL6R, IMMP2L, INAVA, INKA1, INO80E, INPP4A, INPP5D, INSIG2, IP6K1, IP6K2, IPMK, IQCF3, IQCK, IRF3, IRF5, IRGM, IRS1, ITGA1, ITGAL, ITGB3, ITLN1, JAK2, JAZF1, KANSL1, KAT2B, KAT8, KCNH8, KCNJ11, KCNK5, KCNQ1, KEAP1, KIAA0040, KIAA1549, KIF21B, KIFC2, KLC1, KLF14, KLF16, KLF4, KLF6, KLHDC8B, KPLCE, KRTCAP2, KSR1, L3MBTL4, LACC1, LAMA1, LAMB2, LAMP1, LCE1B, LDLR, LIF, LILRA5, LILRB2, LIMK2, LIPA, LIPC, LIPG, LIX1, LMAN1, LNPEP, LOX, LOXL4, LPA, LPL, LPP, LRRC14, LRRC24, LRRC32, LRRC4B, LRRK2, LSM1, LSM6, LSMEM2, LYZL2, MACF1, MAD1L1, MAD2L1, MAEA, MAF, MAFB, MAGI3, MAMSTR, MAN2A1, MAP1S, MAP3K1, MAP3K11, MAP3K8, MAPK3, MAPKAPK2, MAPKAPK3, MAPT, MAT1A, MC4R, MECOM, MED24, MED8, MEF2C, MFGE8, MIA3, MLH3, MLXIP, MME, MMEL1, MMP13, MOB4, MON1A, MPHOSPH9, MRAS, MRM2, MROH1, MS4A4A, MS4A6A, MSANTD1, MSI2, MST1, MST1R, MTAP, MTARC1, MTMR3, MTNR1B, MTTP, MUC19, MYH11, MYO15A, MYO9B, MYRF, N4BP2L2, NAB2, NADSYN1, NBEAL1, NCK2, NCKIPSD, NCOA5, NCOA6, NDFIP1, NDFIP2, NEBL, NEFH, NEGR1, NF2, NGF, NICN1, NKD1, NKX2-3, NKX2-4, NLGN4X, NME7, NOD2, NOS3, NOTCH1, NOTCH2, NPIPB9, NPRL2, NRIP1, NRP1, NRXN3, NUPR1, NXPE1, NXPE4, NXPH1, NYAP1, OAF, OARD1, OLIG3, OPCML, OPLAH, ORAI3, OSM, OSR1, OTUD3, P3H1, P4HTM, PACSIN2, PALLD, PAM, PAPOLG, PARK7, PARP12, PAWR, PCCB, PCDHA2, PCDHA8, PCGF3, PCNX3, PCSK9, PDE1A, PDE1C, PDE3A, PDE4A, PDE4B, PDE5A, PDGFB, PDGFD, PDIA3, PECAM1, PFKFB3, PFKFB4, PHACTR1, PICALM, PID1, PILRA, PJA1, PKIG, PKLR, PLCE1, PLCG2, PLCH2, PLEKHA1, PLEKHA8, PLEKHG1, PLG, PLPP3, PLTP, PLXNB1, PMFBP1, PNPLA3, POC1B, POLG, POU6F2, PPARG, PPIH, PPP1R16A, PPP2R3A, PRC1, PRDM1, PRDM16, PRDM7, PREP, PRKAR2A, PRKCE, PRKD3, PRM3, PROX1, PRXL2A, PRXL2B, PSMA4, PSMC3, PSMD14, PSMG1, PTGER4, PTK2B, PTK7, PTPN2, PTPN22, PTPRD, PTPRF, PTPRK, PUS10, QRICH1, R3HDM2, RAC1, RASGEF1B, RASGEF1C, RASGRP1, RAVER1, RBCK1, RBFOX1, RBM17, RBM5, RBM6, RBMS1, RDX, RECQL4, REELD1, REL, RERE, REST, REV3L, REXO2, RGL3, RHOA, RHOH, RMI2, RNASEH2C, RNASET2, RNF123, RNF186, RPL3, RPL8, RPTN, RRBP1, RREB1, RRP1B, RSBN1, RSPO3, SACK1D, SACK1H, SAP130, SATB1, SATB2, SBNO2, SCARB1, SCIMP, SCUBE1, SDR42E1, SEC16A, SEC23A, SEC61G, SEH1L, SEMA3C, SEMA3F, SEMA5A, SEPHS2, SERPINA1, SERPINB12, SERPINB13, SERPINB3, SERPINB4, SERPINH1, SETD6, SF3B1, SGCD, SH2B1, SH3RF2, SHANK2, SHARPIN, SHISA5, SHISA9, SHROOM3, SIGLEC11, SIPA1, SKAP2, SKI, SKP2, SLC22A1, SLC22A5, SLC24A4, SLC25A20, SLC26A3, SLC2A12, SLC2A4RG, SLC30A8, SLC33A2, SLC35D3, SLC39A8, SLC45A1, SLC4A10, SLC5A3, SLC9B1, SLCO1B1, SMAD3, SMAD7, SMG6, SMIM3, SNAP91, SNAPC4, SNRK, SNX1, SNX20, SOCS1, SORCS3, SORL1, SORT1, SP140, SP140L, SP4, SPDYE3, SPI1, SPINK8, SPMIP7, SPPL2A, SPRED2, SPRY2, SPRY4, SREBF1, ST3GAL3, ST3GAL4, ST6GAL1, STAP2, STAT2, STAT3, STAT4, STK11, STRC, SULT2A1, SWAP70, SYN3, SYNGR1, SZT2, TAGAP, TBX20, TBX3, TCF21, TCF7L2, TCHH, TCTA, TENT5A, TFAP2B, TGFB1, THADA, THAP8, THEMIS, THOC7, THRA, TIPARP, TLE1, TLE4, TM6SF2, TMA7, TMCO4, TMEM106B, TMEM121, TMEM154, TMEM17, TMEM174, TMEM200C, TMEM258, TMEM89, TMTC1, TNC, TNFRSF14, TNFSF15, TNFSF18, TNFSF8, TNIP1, TNP2, TNS1, TP53INP1, TPCN1, TPP2, TRAF3IP2, TRAIP, TRANK1, TREM2, TREML2, TRIB1, TRIM5, TRPC4, TSKU, TSNARE1, TSPAN14, TTC12, TTLL6, TUFM, TUSC2, TWIST1, TXNRD1, TYK2, UBA7, UBE2D1, UBE2E2, UBE2L3, UGT2A3, UGT2B15, UMPS, UNC13D, UNC5CL, UPK2, UQCR10, UQCRC1, USP12, USP25, USP4, USP6NL, VEGFA, VGLL3, VKORC1, VPS11, VPS28, VRK1, WDR12, WDR76, WDR81, WFS1, WIPI1, WNT3, WSCD2, WT1, WWOX, XPNPEP3, XPO6, XRCC3, XRN2, YDJC, ZBED3, ZC3HC1, ZCWPW1, ZDHHC21, ZEB2, ZFP3, ZFTRAF1, ZKSCAN1, ZMAT5, ZMIZ1, ZNF16, ZNF197, ZNF251, ZNF300, ZNF34, ZNF365, ZNF517, ZNF652, ZNF660, ZNF7, ZNF804A, ZNF823, ZNF827, ZNF835, ZNF852, ZPBP2, ZZEF1

Column: media-1.xlsx-ST2_Finemapped_genes-gene_symbol
Genes (877): AAK1, ABCA1, ABCA7, ABCG8, ABHD2, ABHD5, ABI3, ABO, ACE, ACER2, ACSL1, ACTR1B, ACVR2A, ACVRL1, ADAM10, ADAM15, ADAM17, ADAMTS1, ADAMTS4, ADAMTS7, ADAMTS9, ADCY5, ADGRV1, ADH1A, ADH1B, ADH4, ADH6, ADISSP, ADO, AFAP1L2, AFM, AFP, AGRN, AKT3, ALB, ALPK2, AMDHD1, AMIGO3, AMT, ANGPTL3, ANGPTL4, ANK1, ANK3, ANKH, ANKRD55, ANO10, ANXA9, AOC1, AP4B1, APEH, APH1B, APOA1, APOA5, APOB, APOBR, APOC3, APOE, APP, AQP12B, ARFGAP3, ARG1, ARHGAP15, ARHGAP21, ARHGAP28, ARHGAP39, ARHGAP42, ARHGEF12, ARHGEF26, ARID1A, ARIH2, ARL15, ARTN, ARVCF, ASCC2, ASPHD1, ATG13, ATG16L1, ATP1B3, ATP2A1, ATP2A2, ATP2B1, ATRIP, ATXN2, ATXN2L, B3GNT2, B4GALT2, B9D2, BACH2, BANK1, BCAR1, BCAS3, BCKDK, BCL11A, BCL11B, BCL2L12, BCL2L15, BCL9L, BIN1, BLNK, BLTP3A, BMAL1, BMP1, BNIP3L, BSN, C12orf43, C1S, C1orf141, C1orf210, C1orf53, C3orf18, C3orf62, C5, C8orf82, CABIN1, CACNA1C, CACNA2D2, CALN1, CAMK1D, CAMKV, CARD9, CASS4, CAVIN1, CCDC30, CCDC51, CCDC71, CCL2, CCL7, CCM2, CCND2, CCNY, CCR6, CD2AP, CD33, CD40, CD5, CD6, CDC37, CDH13, CDH8, CDHR4, CDK8, CDKAL1, CEL, CELF1, CELSR2, CELSR3, CENPW, CEP43, CERS2, CETP, CFAP126, CFTR, CHST15, CIMIP7, CISD1, CISD2, CISH, CLCN3, CLEC16A, CLN3, CLNK, CLU, CMIP, CNN2, CNNM2, CNPY2, CNTN4, CNTNAP2, COL19A1, COL4A1, COL7A1, COMMD5, COX7C, CPEB4, CPS1, CR1, CRB1, CRCT1, CREB3L4, CREM, CRHR1, CRNN, CRYAB, CSMD1, CSTF1, CTAGE1, CTSB, CTSH, CUL2, CUL9, CXCL12, CXCR4, CXCR5, CYB561, CYLD, CYP17A1, CYP2R1, CYP7B1, DAB2IP, DAG1, DAGLB, DARS2, DCC, DCLK3, DCLRE1B, DDHD2, DENND1B, DGAT2, DGKB, DHCR7, DLD, DLGAP2, DMXL1, DNAH10, DNAJA3, DNLZ, DOC2A, DOCK3, DOCK5, DOCK8, DOCK9, DPM3, DPYD, DRD2, DSG1, DYNLRB2, ECHDC3, EDNRA, EED, EFNA1, EIF2B2, ELOVL1, EMB, EMSY, EMX1, ENOX1, ENPP3, ENTR1, EPDR1, EPHA1, EPN2, ERAP2, ERBB4, ERRFI1, ESR1, EYS, F10, FADS1, FAF1, FAM114A2, FAM171A2, FAM216A, FASLG, FBN2, FBXW12, FCGR2A, FCGR2B, FCGR3A, FCGR3B, FDFT1, FDPS, FDX1, FER, FERMT2, FES, FGD5, FGD6, FGF1, FHL3, FHL5, FIGN, FLG, FLG2, FLT1, FN1, FNDC3B, FOXC1, FOXD1, FOXF1, FOXP1, FOXP2, FTO, FURIN, FUT2, FYN, GABBR2, GALC, GALNT17, GALNT2, GASK1A, GATA4, GATA6, GATAD2A, GATD3, GC, GCK, GCKR, GEM, GGCX, GIGYF2, GIPR, GLIS3, GLP2R, GLYCTK, GMPPB, GNAI2, GNAT1, GNPDA2, GOT1, GPM6A, GPR12, GPR139, GPR141, GPR35, GPR65, GPSM1, GPX1, GRAMD1B, GRIN2A, GRM1, GRN, GSDMB, GUCY1A1, HAL, HAVCR2, HBS1L, HDAC9, HDGFL1, HEMK1, HES5, HESX1, HGH1, HHAT, HHIPL1, HLA-DQA1, HLA-DRB1, HMG20A, HMGA2, HMGCR, HNF1A, HNF1B, HNF4A, HORMAD2, HOXA1, HS3ST5, HSD17B11, HSD17B12, HTRA1, HYAL1, HYAL2, HYAL3, HYI, ICA1, ICOSLG, IDUA, IFIH1, IFNG, IFRD2, IGF2BP2, IHO1, IKZF1, IKZF3, IL10, IL18R1, IL19, IL1RAPL1, IL23R, IL27, IL2RA, IL33R, IL34, IL36R, IL6R, IMMP2L, INAVA, INKA1, INO80E, INPP4A, INPP5D, INSIG2, IP6K1, IP6K2, IPMK, IQCF3, IQCK, IRF3, IRF5, IRGM, IRS1, ITGA1, ITGAL, ITGB3, ITLN1, JAK2, JAZF1, KANSL1, KAT2B, KAT8, KCNH8, KCNJ11, KCNK5, KCNQ1, KEAP1, KIAA0040, KIAA1549, KIF21B, KIFC2, KLC1, KLF14, KLF16, KLF4, KLF6, KLHDC8B, KPLCE, KRTCAP2, KSR1, L3MBTL4, LACC1, LAMA1, LAMB2, LAMP1, LCE1B, LDLR, LIF, LILRA5, LILRB2, LIMK2, LIPA, LIPC, LIPG, LIX1, LMAN1, LNPEP, LOX, LOXL4, LPA, LPL, LPP, LRRC14, LRRC24, LRRC32, LRRC4B, LRRK2, LSM1, LSM6, LSMEM2, LYZL2, MACF1, MAD1L1, MAD2L1, MAEA, MAF, MAFB, MAGI3, MAMSTR, MAN2A1, MAP1S, MAP3K1, MAP3K11, MAP3K8, MAPK3, MAPKAPK2, MAPKAPK3, MAPT, MAT1A, MC4R, MECOM, MED24, MED8, MEF2C, MFGE8, MIA3, MLH3, MLXIP, MME, MMEL1, MMP13, MOB4, MON1A, MPHOSPH9, MRAS, MRM2, MROH1, MS4A4A, MS4A6A, MSANTD1, MSI2, MST1, MST1R, MTAP, MTARC1, MTMR3, MTNR1B, MTTP, MUC19, MYH11, MYO15A, MYO19, MYO9B, MYRF, N4BP2L2, NAB2, NADSYN1, NBEAL1, NCK2, NCKIPSD, NCOA5, NCOA6, NDFIP1, NDFIP2, NEBL, NEFH, NEGR1, NF2, NGF, NICN1, NKD1, NKX2-3, NKX2-4, NLGN4X, NME7, NOD2, NOS3, NOTCH1, NOTCH2, NPIPB9, NPRL2, NRIP1, NRP1, NRXN3, NUPR1, NXPE1, NXPE4, NXPH1, NYAP1, OAF, OARD1, OLIG3, OPCML, OPLAH, ORAI3, OSM, OSR1, OTUD3, P3H1, P4HTM, PACSIN2, PAK6, PALLD, PAM, PAPOLG, PARK7, PARP12, PAWR, PCCB, PCDHA2, PCDHA8, PCGF3, PCNX3, PCSK9, PDE1A, PDE1C, PDE3A, PDE4A, PDE4B, PDE5A, PDGFB, PDGFD, PDIA3, PECAM1, PFKFB3, PFKFB4, PHACTR1, PICALM, PID1, PILRA, PIP4K2B, PJA1, PKIG, PKLR, PLCE1, PLCG2, PLCH2, PLEKHA1, PLEKHA8, PLEKHG1, PLG, PLPP3, PLTP, PLXNB1, PMFBP1, PNPLA3, POC1B, POLG, POU6F2, PPARG, PPIH, PPP1R16A, PPP2R3A, PRC1, PRDM1, PRDM16, PRDM7, PREP, PRKAR2A, PRKCE, PRKD3, PRM3, PROX1, PRXL2A, PRXL2B, PSMA4, PSMC3, PSMD14, PSMG1, PTGER4, PTK2B, PTK7, PTPN2, PTPN22, PTPRD, PTPRF, PTPRK, PUS10, QRICH1, R3HDM2, RAC1, RASGEF1B, RASGEF1C, RASGRP1, RAVER1, RBCK1, RBFOX1, RBM17, RBM5, RBM6, RBMS1, RDX, RECQL4, REL, RERE, REST, REV3L, REXO2, RGL3, RHOA, RHOH, RMI2, RNASEH2C, RNASET2, RNF123, RNF186, RPL3, RPL8, RPTN, RRBP1, RREB1, RRP1B, RSBN1, RSPO3, SACK1D, SACK1H, SAP130, SATB1, SATB2, SBNO2, SCARB1, SCIMP, SCUBE1, SDR42E1, SEC16A, SEC23A, SEC61G, SEH1L, SEMA3B, SEMA3C, SEMA3F, SEMA5A, SEPHS2, SERPINA1, SERPINB12, SERPINB13, SERPINB3, SERPINB4, SERPINH1, SETD6, SF3B1, SGCD, SH2B1, SH3RF2, SHANK2, SHARPIN, SHISA5, SHISA9, SHROOM3, SIGLEC11, SIPA1, SKAP2, SKI, SKP2, SLC22A1, SLC22A5, SLC24A4, SLC25A20, SLC26A3, SLC2A12, SLC2A4RG, SLC30A8, SLC33A2, SLC35D3, SLC39A8, SLC45A1, SLC4A10, SLC5A3, SLC9B1, SLCO1B1, SMAD3, SMAD7, SMG6, SMIM3, SNAP91, SNAPC4, SNRK, SNX1, SNX20, SOCS1, SORCS3, SORL1, SORT1, SP140, SP140L, SP4, SPDYE3, SPI1, SPINK8, SPMIP7, SPPL2A, SPRED2, SPRY2, SPRY4, SREBF1, ST3GAL3, ST3GAL4, ST6GAL1, STAP2, STAT2, STAT3, STAT4, STK11, STRC, SULT2A1, SWAP70, SYN3, SYNGR1, SZT2, TAGAP, TBX20, TBX3, TCF21, TCF7L2, TCHH, TCTA, TENT5A, TFAP2B, TGFB1, THADA, THAP8, THEMIS, THOC7, THRA, TIPARP, TLE1, TLE4, TM6SF2, TMA7, TMCO4, TMEM106B, TMEM121, TMEM154, TMEM17, TMEM174, TMEM200C, TMEM258, TMEM89, TMTC1, TNC, TNFRSF14, TNFSF15, TNFSF18, TNFSF8, TNIP1, TNP2, TNS1, TP53INP1, TPCN1, TPP2, TRAF3IP2, TRAIP, TRANK1, TREM2, TREML2, TRIB1, TRIM5, TRPC4, TSKU, TSNARE1, TSPAN14, TTC12, TTLL6, TUFM, TUSC2, TWIST1, TXNRD1, TYK2, UBA7, UBE2D1, UBE2E2, UBE2L3, UGT2A3, UGT2B15, UMPS, UNC13D, UNC5CL, UPK2, UQCR10, UQCRC1, USP12, USP25, USP4, USP6NL, VEGFA, VGLL3, VKORC1, VPS11, VPS28, VRK1, WDR12, WDR76, WDR81, WFS1, WIPI1, WNT3, WSCD2, WT1, WWOX, XPNPEP3, XPO6, XRCC3, XRN2, YDJC, ZBED3, ZC3HC1, ZCWPW1, ZDHHC21, ZEB2, ZFP3, ZFTRAF1, ZKSCAN1, ZMAT5, ZMIZ1, ZNF16, ZNF197, ZNF251, ZNF300, ZNF34, ZNF365, ZNF517, ZNF652, ZNF660, ZNF7, ZNF804A, ZNF823, ZNF827, ZNF835, ZNF852, ZPBP2, ZZEF1
